Paper: PMC11465939
Source: Rummagene, which extracts columns of genes from supplementary tables. Genes are given as human symbols even where the study used another organism, and not in the table's order.

Column: 10194_2024_1863_MOESM1_ESM.docx-0-Gene
Genes (7): GAPDH, DCLK3, HPRT1, CALCR, RAMP1, RAMP2, RAMP3
